Paper: PMC11790944
Gene lists read by software from the paper's tables and supplementary files (Rummagene). Names were converted to human gene symbols, whatever the organism studied; row order is not kept.

Column: 41467_2025_Article_56275.nxml-Table_2-Gene
Genes (24): ACTA2 ASPN COL10A1 COL11A1 COL1A1 COL1A2 COL4A1 COL4A2 COMP FAP FN1 ITGAL ITGAM LAMA2 LAMA3 LAMB1 LAMB2 LAMC1 LAMC2 LRRC15 PDGFRA PDGFRB PDPN TNC
